Paper: PMC13747163
Source: Rummagene, which extracts columns of genes from supplementary tables. Genes are given as human symbols even where the study used another organism, and not in the table's order.

Column: v1.xml-Table_1-Gene
Genes (12): BIN2 CD247 DNASE1L3 ENO1 GPX3 IL12RB1 ITGA4 MPZL2 PEX39 PRKCQ RMI2 ZBED2

Column: v1.xml-Table_2-Target_Gene
Genes (13): BIN2 CD247 DNASE1L3 ENO1 GPX3 IL12RB1 ITGA4 MPZL2 PEX39 PRKCQ RMI2 S100A10 ZBED2
